Source: Rummagene, which extracts columns of genes from supplementary tables. Genes are given as human symbols even where the study used another organism, and not in the table's order.

Genes (13): IL6, STAT3, FAP, GDF15, ACTA2, CXCL14, CALB2, CDH1, ANGPTL4, NFATC2, CDH2, WFDC2, GAPDH
Column: 13046_2024_3201_MOESM3_ESM.docx-2-Gene

Genes (7): C7, C5, C6, C4A, C2, C3, FUT1
Column: 13046_2024_3201_MOESM4_ESM.xlsx-Supplementary_Table_S11-Category

Genes (36): ELN, AMTN, MMEL1, LY96, CA9, MMP7, CCL17, MSMB, TSC22D3, SERPINA1, ANGPTL4, IFI27L2, PGF, FMO3, CLU, SLPI, MUCL1, LYPD2, PLA2G10, TFF1, DYNLRB1, MGST2, CXCL17, ABHD14A, CLEC2B, EDN2, CD99, CLDND2, CUTA, CXCL14, G0S2, GABRP, WFDC2, SPP1, GDF15, LYNX1
Column: 13046_2024_3201_MOESM4_ESM.xlsx-Supplementary_Table_S12-Gene

Paper: PMC11448066
